Source: Rummagene, which extracts columns of genes from supplementary tables. Genes are given as human symbols even where the study used another organism, and not in the table's order.

Genes (87): FGF18, PHC2, CD48, GIGYF2, MATN3, NDUFB2, PSMB2, IFI30, NME2, CYRIA, ACLY, CAD, MDM2, CTSC, PLCG2, RTN4, BLTP3A, ACP5, SPTY2D1, RBM3, GNAT1, SLAMF1, FAM168A, PHAF1, CALM2, PRKAR2A, DUSP7, RAB1B, GDF3, DTNA, PTGS1, TGM4, ABHD6, NOP53, RPS27, HSP90AA1, CCR7, HMGB3, PSMB4, NUP214, COG3, BTG2, GRSF1, PABPN1L, RRP12, YEATS4, GPR137B, RPS2, UBE2U, CYB561A3, HCRTR2, SGK1, DCLK2, BTBD7, RPS4Y1, PITPNA, IL2RA, PNRC2, GPX4, UBB, RPL31, HNRNPA1, FKBP8, TMEM106C, PYGB, MXI1, LYZ, IGLL1, RPS15, H2AZ2, BMAL2, CIZ1, GSTA2, C6orf62, ARPC1B, FRK, KCNJ5, BIRC2, RASSF2, VSIR, BTG1, TMSB15B, HERC3, C1QB, C17orf75, EGR1, FOS
Column: ppat.1014743.s005.xlsx-S1_A-to-I_editing_events-Symbol; ppat.1014743.s008.xlsx-S4_Unique_A-to-I_events_info-Symbol

Genes (14): UBB, MATN3, BIRC2, BTG1, ABHD6, FAM168A, PHC2, SGK1, KCNJ5, MXI1, RPS4Y1, GDF3, SPTY2D1, FOS
Column: ppat.1014743.s006.xlsx-S2_ADAR_or_ADADRB1-related-SYMBOL

Genes (7): GDF3, GPX4, PABPN1L, FOS, MDM2, MXI1, RPS4Y1
Column: ppat.1014743.s007.xlsx-S3_RESs_related_to_expression-Symbol

Genes (22): KCNJ5, MXI1, PYGB, GDF3, MATN3, BTG2, VSIR, BTG1, RRP12, PABPN1L, NUP214, GNAT1, TMSB15B, IL2RA, SLAMF1, RPS27, PTGS1, HMGB3, GPX4, PHC2, CD48, PITPNA
Column: ppat.1014743.s009.xlsx-S5_miRNA-binding-Symbol

Genes (1057): CH25H, FASLG, SEC14L5, ALOX5, C1QA, UACA, RBM24, ITSN1, ALDH3B2, PLTP, ITGB8, CYP1B1, HACD4, KDM5B, CALHM6, ACMSD, NPW, ZNF302, ARHGAP31, RPS6KL1, NFE2, SULT6B1, XDH, SGMS2, MT-ND2, TM4SF1, C1orf210, SYT2, TFEC, MTURN, PEX11G, ECHDC1, AMT, GSAP, RBPMS2, TM4SF19, PAK1, HDAC9, PLA2G5, POP1, CCL21, CKAP2, CCL4, IL17REL, MAPK8IP3, EMP2, RAB9B, TTN, DOK4, CFD, HSD17B1, LONRF3, SIK1, DHRS13, RGN, NHS, CDH2, GSDMA, GPX3, MAFA, ACSL3, VSTM4, CYP39A1, MMP2, PHLDB2, PHYHD1, ANO4, TRPC3, FAM174B, NPNT, TPPP, MARCKS, CD36, DIRAS2, DAP, INSC, SH3RF3, KCNAB1, SYBU, RNF207, LRRC31, CX3CR1, LHFPL1, AOAH, NMU, LCK, MAFF, MAOA, ST3GAL1, SLC25A4, DMXL2, FRMD7, CFAP91, CA2, PDLIM4, ABCG1, ARHGAP29, EHD2, KLF6, NID2, HPF1, OAF, NRN1L, BBS7, TWNK, ETS2, COL5A2, CCL20, LGALS3, KLF11, CYBB, TNFRSF6B, ACOT13, CCR7, GRHL1, ACKR4, CAVIN1, SLC5A10, DST, NKIRAS1, LRRN2, MT-ND3, GADD45G, NEFL, HSPD1, PPARG, NUFIP2, CPQ, MX1, MST1, HSD17B2, MAP1A, IFIT5, TIFA, TUBB1, BACE2, KCNIP1, ZMYND19, PCMTD1, MMP9, KIF21B, EPS8, STON1, CRTC1, RSPH10B, PKIA, MCRIP2, EXO1, CTSV, FBLN5, ARF5, ATP2B2, CEP170B, CARD19, ISLR, SPRY1, PIEZO1, COL14A1, MYO1B, C1QB, FABP3, RARRES1, CPNE8, KAZN, PTGS2, S1PR3, BCO2, APOA1, CMPK2, M1AP, CDKL1, DSCC1, SLC37A1, AGPAT3, CERS4, GSTA2, IGLL1, CCDC80, HLF, CENPV, CCDC92, RBM11, DNAJC12, CCL26, NR3C2, RRS1, UTP4, CASS4, PANX2, IL12A, CD5, MACF1, MYCN, SNAP91, IGFBP7, IFI27L2, P3H4, AMIGO2, CTSC, RHOQ, TSHZ3, SH3BP5, ACVR2A, CDCA7, TMEM267, C9orf72, GAS6, BRSK1, IFIH1, ALOX5AP, DHFR, PGM5, FKBP9, RARRES2, MDK, KBTBD3, GSTT1, VASP, PKLR, PITX2, SLC19A2, TOX, MT-CO3, CADM1, MMP13, MT-ND6, PCSK5, DPEP1, OSGIN1, HSPBAP1, LPL, LMCD1, STX7, P2RY13, LAMP3, TEX12, ECM1, BAAT, BCL2, NUDT1, CDT1, MPP7, IL2RB, SMAD7, SLBP, TXNDC5, MTMR11, MLKL, CEBPB, GMNN, KCTD17, TCF24, SNX8, RXFP1, ADGRL4, DIAPH3, CMYA5, PGAM1, CEP19, AOC3, CLIP4, KCNQ1, HSPA2, ADAM12, PPP1R16B, PATJ, TLCD5, PIGV, MT-ND4L, MME, PCMTD2, SDC2, ZNF217, SEC14L2, MYC, CCNE1, AASS, HSPA12A, ADGRG1, SETBP1, GJC3, BST1, TSPAN7, SDK1, SARS2, GREB1L, CRTAM, SMOX, VLDLR, NCAPH2, SLC5A6, STAB1, ME1, FLT3, RASSF6, ANKRD9, TRAT1, ARL16, FANCB, IL31RA, EOMES, ALCAM, FAP, HPDL, RAB38, CDK2AP1, SLC7A3, RGS19, IL12RB1, RADIL, NR4A2, FLVCR2, LXN, TBXT, DPEP2, RUNDC3A, TVP23A, LDHB, UBE2QL1, LMO4, GNG4, ASAP2, ZMIZ1, AEN, PPP2R2B, TNK2, SMIM8, ACSL6, ZBTB20, GRK7, SOS1, HBEGF, C14orf132, STK39, FRRS1, GPR27, MCM9, DNAAF9, PCBD1, NOP16, ABAT, PNPLA3, IGF2BP1, CDH5, PEBP4, FAM107B, HTR7, KCNK7, PGK2, FLNB, ANKRD2, GNAL, MAJIN, INSIG1, PCDH18, NGEF, TP73, IL18RAP, RNF213, TCEANC, TPM2, HSPE1, ADORA2A, FHL2, FSCN1, ORC4, SCRN1, JCHAIN, TNS1, WDFY2, RAD23A, TMEM65, FAM181A, KYNU, C1QC, TMEM132E, RAB11FIP3, CD74, AP1S3, MT-CO1, GALNT17, PARVB, HTR1F, LRRC8C, CACNB4, RGS3, RNF128, VEPH1, VSIG1, GDA, IFFO2, BIRC7, LGALSL, AOX1, AKAP6, NXN, CAMK2D, CGAS, STRADB, KLF9, KCNE1, SLC4A8, GRHL3, USHBP1, NR4A3, C1QTNF6, CHTF8, TFPI, CD2, NOL4L, SLC38A2, C1QBP, SPINK2, RGS7BP, COL8A2, HUNK, CHEK1, KATNAL1, LPAR2, CA7, CADM2, PYGO1, SLC9A5, RAB4A, MCOLN2, MMP28, TMEM170B, AKR1B10, ENPP2, TMPRSS6, PTER, MTSS1, GJC2, PARD3, ACOD1, TM6SF1, TRPS1, DOK5, EAF2, EPHB2, LHFPL2, TMCC3, SOX4, ITGB5, SFXN2, SMIM5, PRPS2, CSF2RA, GPC3, BMERB1, HDAC7, EXOC3L1, C8G, RNASE6, RRM2, CTSO, CYP7B1, GZMK, CD320, INKA2, SLC2A12, IL13RA2, MTHFD1, TAGLN, BCL11B, GPC6, PLG, KCNH4, CSRNP1, IL22RA2, SLC48A1, GAA, GPR132, NOAZFP, RGCC, SLC2A9, KXD1, IL18BP, SLC44A3, BTG2, MSC, TENM3, GBE1, RALGPS1, PRSS3, FASN, LPAR3, CTLA4, EEIG2, NXNL2, RGS9, CDKN2B, MYL9, TIPE3, SELP, TMEM243, CBX2, IL4I1, FBLIM1, CCR10, DDAH1, FAM171B, ENKUR, PLCXD1, CDKN2A, ATCAY, DDX4, CBFA2T3, EVI2A, SLC35F2, CAB39L, STK32C, ATP6V1G3, NSUN2, HES1, EXD1, LRRC20, LEF1, PMVK, B3GNT5, PML, POU2AF1, TSTD1, TNFSF10, SH3GL3, SLC41A3, PRDM1, ZP1, HEY1, PRF1, C5, MARCKSL1, PRKAR1B, SLITRK2, HASPIN, ZSWIM5, IL17D, SYNGR1, RAB30, HBA1, SIPA1L1, ASCL4, HPX, CFH, EMILIN2, BID, PAF1, HSP90AB1, SYNGR3, GPR82, NKX6-2, SVIP, TGFB3, COQ10B, PLPP6, PHTF2, SAMD7, SKI, ANXA2, SLC29A4, CCR4, HERC2, ST6GALNAC5, EFHD2, TGM2, IL21R, PTPRA, SLC23A1, BBS4, GRHPR, LIPA, KLHL30, TMSB15B, FRZB, GPR148, CTSA, ALDOC, RIMBP2, TESK1, SORBS1, MCUB, TSHZ2, GP5, KIF9, STX11, BHLHA15, NFKBIZ, IL15, ZP4, FOXO4, UGT8, SPI1, MERTK, FN3K, PRDM16, GPR162, E2F3, IL7R, MZB1, LAMTOR1, PDE7A, HVCN1, DRC3, ASNS, VIL1, PIWIL1, GLRX, PDE3A, LMF1, SMPDL3A, FAM124B, CC2D1A, TMEM63C, ZDHHC2, MT-ND5, SEMA5B, S100A11, TENT5C, TMTC2, SNX24, LIG4, ABCB10, EIF2AK3, SAMD9L, HAAO, IL20RA, ABCA2, DLL1, NT5DC3, SUCNR1, TTLL9, IL1B, UCHL1, TNFRSF8, KLK7, NET1, ITK, MIF, LSAMP, POSTN, SLC7A1, NR1D2, NME5, HAVCR1, GSTO2, OASL, MOCS1, HMOX1, ABTB2, PELI3, KCNMA1, KCNJ12, GPR141, TMEM131L, DRD4, SLC6A9, GCNT1, TRIQK, SLC29A1, LAG3, KLHL3, ZC3H12D, JUP, ARHGAP21, ST3GAL5, GLB1L2, WSCD1, TAS1R1, PDE9A, CXCR1, MAP3K13, CCL19, C1R, CHN1, RNF152, SNED1, PARP12, KCNG2, EGLN3, CD180, PELI2, SATB1, TF, EEF1AKMT4, IL17RD, DMBT1, FHL3, L3HYPDH, DRAM1, IFI6, PKD2, SAMM50, CIB2, MFN1, SHB, LIG1, MGP, IL10, MYLK, TWIST2, TSPAN8, GRIK4, CEBPD, RAB11FIP1, HIC2, WDR76, KCNA1, AFF2, ADAP2, PGR, PLK1, WEE1, TLR4, NAT10, CDH23, OLFML1, DLG5, SNX13, AFDN, PCSK6, TAGAP, EGR1, SETD4, MTMR7, VWCE, DPP4, KLHL9, LDB2, RIN2, MILR1, PCNA, MPZL3, PDCD11, SLC71A1, MAPK4, WWOX, PLCL1, FILIP1, SH3RF1, LY6E, MT-CYB, EML4, POPDC3, ZNF521, DPY19L1, TAFA3, NLK, CNN3, STK17A, MPZL2, RAPGEF6, KCNJ2, RAB12, KPNA2, ACRBP, CBX4, ANGPT1, PHACTR1, RCAN2, JAKMIP2, PDGFB, TNFSF11, PLOD2, ALPG, BCL2A1, MAP2K2, WBP1L, RBP4, GPR21, IRS2, GZMA, CDCA7L, PYCR1, LRRC4C, FEZ1, TMEM100, STAT1, NT5DC2, CLGN, MCM5, RAB34, GFPT2, PCTP, TMC5, ASB14, FERMT1, NFILZ, P2RY1, NCS1, NPM3, GNA11, CAVIN3, HERPUD1, LRRC15, IGDCC3, ITGA1, COL6A1, TNFAIP3, TXK, TPH1, GK5, OTUD7B, CAD, TCF7, PA2G4, LITAF, LMAN1L, BCL2L14, TTC8, FOXP4, SLC16A6, SYDE2, SHC4, ING1, ENTPD2, KRT40, PCOLCE2, RIPOR2, TCF7L2, AMPD3, KLHL4, G6PC3, PPA1, KRT10, CHRNA9, MALL, PPFIBP1, IL6R, PYM1, PDCD1LG2, HAS2, HTRA3, NDST1, ZNF423, MT-ATP6, BCL2L10, PIK3IP1, ADGRG6, EPSTI1, LAMC1, LIPI, LRRC34, ZC3H12C, FABP5, DAW1, ELFN2, MPEG1, POGLUT3, ANK2, MYB, HSD11B2, CD38, LRRC72, C1orf198, SERPING1, PLAAT1, USP53, RASA3, POLN, CETP, ATOSA, NIP7, SPP1, ARHGEF10L, MADCAM1, MANSC1, SSH2, R3HCC1, DDX60, SLCO4A1, DHRS11, FHIP1A, DIXDC1, ERRFI1, NTN3, SPNS2, MCF2, DTL, TFPI2, CDC6, MOV10, FPGS, SDHC, PARP9, CDK15, CRIP2, GFRA1, LRP6, JAML, EPHA3, NPTXR, TMEM171, MCAM, RSRP1, TLX1, TLR2, NIPAL1, SLC25A25, SELE, CCR2, XKRX, PTK7, HAUS1, SH3GL2, CPNE4, TIMD4, C3orf70, TXN, FZD3, HECW2, S100A16, CHST9, C1S, GRIP1, STAP1, PCP4, GCH1, ASS1, MT-CO2, PLXNA4, PIK3R1, ZP3, ATP6V0D2, PRSS35, NFKBIA, POMK, AS3MT, MT-ND1, UBE2L6, CRX, XCL1, NUS1, CXCR4, POPDC1, PDE10A, MAPK15, AXIN2, RGS6, ERCC6L, RHBDF1, RIPK3, TREM2, LRATD1, CA13, RAB7B, HEBP1, EDC4, SCN3B, GPX7, NEB, TLN2, MAT1A, EED, BEND6, TGIF1, RIMS2, ANXA7, ETV7, DNAH12, COL5A1, JAM2, MINDY4, MAEL, CNTN1, CHAC2, MCOLN3, GDF3, MLF1, SLC16A3, SOX13, PARVA, NELL2, SDS, MT3, NTHL1, DCN, MAPK12, TIMM8A, THEMIS2, CCR5, AK1, DPYSL3, CHRD, IL1R1, SVIL, RASL11B, CPN2, JAK3, ATP8B3, S100A6, FCER1G, SCML2, IL13RA1, PTPRG, ITGA6, PECAM1, SPARC, ANTXR2, DUSP5, CHST15, SLC25A15, PPTC7, MTHFD1L, SCN1A, TMT1A, CPED1, NCAM1, KCNA3, DUSP4, TNFRSF13B, PDE8A, SLC27A6, FABP7, RPS6KB2, GGT5, SUGCT, EGFL7, C3, GNG11, CD226, CYP4F11, SLC25A37, MS4A4A, FANCA, PPRC1, TMEM130, IL34, SPATA13, KCNMB1, MEF2C, NFIC, HIC1, ARRDC3, HHAT, STS, MT-ATP8, DSP, F10, FGF13, DISC1, BEAN1, MT-ND4, DCTD, FRMD4A, DDRGK1, ARHGAP20, CD274, ATXN7L2, HOMER3, SULF2, F2RL1, UBL3, ZFAND2A, CLDN1, SALL1, NCALD, MIX23
Column: ppat.1014743.s010.xlsx-S6_DEGs-Symbol

Paper: PMC13759097
